Paper: PMC11904716
Source: Rummagene, which extracts columns of genes from supplementary tables. Genes are given as human symbols even where the study used another organism, and not in the table's order.

Column: jamanetwopen-e250535-s002.xlsx-eTable_1-eTable_1_Sample_size_in_external_GWAS_for_PGS_construction_in_SHS; jamanetwopen-e250535-s002.xlsx-eTable_3-eTable_3_PGS_results_for_all_SHS_participants_PGS_derived_from_UKB_or_multi-ancestry_GWAS_using_LD_from_1000G_EUR_or_AMR_references
Genes (5): APOB CRP HSD11B1 LPA TG
